Paper: PMC4481556
Source: Rummagene, which extracts columns of genes from supplementary tables. Genes are given as human symbols even where the study used another organism, and not in the table's order.

Column: ANS0972-7531-22-150.nxml--Brain
Caption: VO (CD31++) and CN (CD31+++), the rate of endothelial cell proliferation increased (Figure 1; **Table 1**)  Cell counts in the PC and PVZ. The count represents the average of cell distribution in the sagital and corona sections. The NF, CD31 and CD45 were assigned +/- or + based on the intensity of immunoreaction colour depositsPVZTotal Cell CountGFAPNSEKi-67PCNFBlood VesselCD31CD45
Genes (6): ENO2 GFAP NFASC PC PECAM1 PTPRC
